Paper: PMC10713157
Source: Rummagene, which extracts columns of genes from supplementary tables. Genes are given as human symbols even where the study used another organism, and not in the table's order.

Column: medi-102-e36515-s003.xlsx-Table_S3-Unnamed_7
Genes (9): ICAM1, IL1B, SLC11A1, SLC22A4, SLC24A4, SLC7A5, SLC7A7, TNF, VWF

Column: medi-102-e36515-s001.xlsx-Table_S1-Table_S1_Lists_of_448_differentially_expressed_genes_DEGs_between_the_AMI_and_control_groups_in_GSE66360
Genes (376): ACSL1, ADGRE2, ADGRG3, ADM, AFG2A, ALDH1A1, ALDH2, AMIGO2, ANKEF1, ANPEP, ANXA3, AQP9, ARG1, ARHGEF40, ARRDC4, ASAH1, ASF1A, ATG7, ATPAF1, B3GALT2, BACH1, BCL10, BCL2A1, BCL6, BLTP3B, BRD3OS, BST1, BTBD19, BTG1, BTLA, C14orf119, C5AR1, C9orf72, CALCRL, CAMTA1, CCL20, CCL4, CCR2, CCR5, CCRL2, CD14, CD163, CD1D, CD300LF, CD33, CD36, CD55, CD83, CD93, CDA, CDKN1A, CEBPB, CENPU, CETN3, CFP, CH25H, CHI3L1, CHP1, CHST15, CISH, CLEC12A, CLEC1A, CLEC4A, CLEC4D, CLEC4E, CLEC7A, CLIC5, CMTM2, COG6, COX11, COXFA4L3, CPVL, CREB5, CREG1, CREM, CRTAM, CSF1R, CSF3R, CSRNP1, CST3, CSTA, CXCL1, CXCL16, CXCL2, CXCL3, CYP4F3, CYRIA, DAPK1, DDIT3, DENND2D, DMXL2, DRC2, DUSP1, DUSP6, DUSP7, DYSF, EDN1, EEF1AKMT3, EFEMP1, EGR1, EGR3, EIF1AY, ELL2, ELOVL4, EOMES, EPAS1, EREG, ETS2, FAM220A, FANCF, FBXL4, FCAR, FCER1G, FCGR1A, FCGR2A, FCGR2C, FCGR3B, FCN1, FFAR2, FGD4, FGL2, FGR, FNIP1, FOLR3, FOS, FOSB, FPR1, FPR2, G0S2, GAB2, GABARAPL1, GADD45A, GADD45B, GCA, GCSAM, GEMIN5, GFOD1, GIMAP4, GIMAP6, GIMAP7, GIMAP8, GIN1, GJA1, GJB6, GLS, GLT1D1, GLUL, GNA13, GNA15, GPR84, GZMA, GZMB, GZMK, H2BC21, HAL, HAUS3, HBEGF, HCAR3, HCK, HIVEP1, HMG20A, ICAM1, IER3, IER5, IGFBP7, IGIP, IGSF6, IKZF5, IL13RA1, IL1B, IL1R2, IL1RN, IL23R, IRAK3, IRS2, ITLN1, ITPRIP, JUN, KCNJ15, KCNJ2, KCTD12, KDM5D, KIF13A, KLF10, LEO1, LGALS2, LIF, LILRA2, LILRB2, LIN7A, LPAR5, LPCAT2, LRG1, LRRK2, LYZ, MAFB, MAFF, MAP3K8, MCEMP1, MEST, METRNL, MGAM, MGP, MME, MMP9, MNDA, MPEG1, MPP1, MS4A6A, MS4A7, NAMPT, NCF2, NFIL3, NFKB2, NFKBIA, NFKBIZ, NLRP3, NME8, NOCT, NOG, NPL, NR4A2, NR4A3, NRGN, NSG1, NUP43, NUP58, OAS2, OGN, ORM1, OSCAR, P2RY13, PAQR8, PDE4B, PDE7A, PDGFC, PELI1, PELI2, PFKFB3, PHACTR1, PHLDA1, PID1, PILRA, PLA2G7, PLAU, PLAUR, PLBD1, PLEK, PMAIP1, POP5, PPIF, PPP1R15A, PRPSAP2, PRSS35, PTGIS, PTGS2, PTP4A1, PTPRE, PTX3, PYGL, QPCT, RAB20, RAB22A, RAB32, RAD54B, RBP7, RECQL5, RGS1, RGS2, RIN2, RNASE1, RNASE2, RNF103, RNF144B, RNF175, RPH3A, RPS4Y1, RTN1, S100A12, S100A8, S100A9, S100P, S1PR3, SAMSN1, SAT1, SCML1, SEC62, SECTM1, SERPINA1, SERPINB2, SERPINB8, SETX, SGK1, SGMS2, SH3TC1, SHQ1, SHTN1, SIGLEC5, SIK1, SIRPB1, SKIL, SLAIN2, SLC11A1, SLC15A3, SLC22A4, SLC24A4, SLC25A37, SLC2A3, SLC31A2, SLC35F5, SLC7A5, SLC7A7, SLPI, SNN, SPARC, SPARCL1, SPON1, SRGN, SSH2, ST3GAL6, STK17B, SULF2, SYTL3, TFEC, THAP2, THBD, THNSL1, THYN1, TIPE2, TLR2, TLR8, TM4SF1, TM6SF1, TMCC3, TMEM176A, TMEM176B, TMEM204, TMEM60, TMEM68, TMPRSS3, TNF, TNFAIP3, TNFAIP6, TP53INP2, TPBG, TREM1, TREML4, TRIB1, TRMT1L, TSPAN16, TUBB2A, TUBB6, TULP2, TYROBP, UBR4, USP9Y, VCAN, VNN1, VNN2, VWF, WDFY3, WLS, ZFP3, ZFP36, ZKSCAN7, ZNF189, ZNF260, ZNF331, ZNF382, ZNF385A, ZNF419, ZNF544, ZNF559, ZNF623, ZNF786, ZNF792
